Paper: PMC8967991
Source: Rummagene, which extracts columns of genes from supplementary tables. Genes are given as human symbols even where the study used another organism, and not in the table's order.

Column: LSA-2021-01239_TableS1.xlsx-Arkusz1-Unnamed_0
Genes (6): MSMO1 DHCR7 GAPDH NPC1 HMGCS1 MCOLN1
